Paper: PMC7910042
Gene lists read by software from the paper's tables and supplementary files (Rummagene). Names were converted to human gene symbols, whatever the organism studied; row order is not kept.

Column: ECAM2021-6651498.nxml--Sample; ECAM2021-6651498.nxml--No; 6651498.f1.docx-0-Unnamed_0
Caption: are reliable. The contents of different arsenic species in the samples are shown in **Table 3**  As speciation analysis in wild C. sinensis preparations by 0.15 mol/L HNO3C1C2C3C4C5C6
Genes (5): C2 C3 C4A C5 C6
